Paper: PMC13523129
Source: Rummagene, which extracts columns of genes from supplementary tables. Genes are given as human symbols even where the study used another organism, and not in the table's order.

Column: v1.xml-Table_2-Gene_name
Genes (7): ACTA2 COL1A1 FAP HPRT1 IL6 PDPN VIM
